Paper: PMC6092800
Gene lists read by software from the paper's tables and supplementary files (Rummagene). Names were converted to human gene symbols, whatever the organism studied; row order is not kept.

Column: 12864_2018_4977_MOESM1_ESM.xlsx-Feuil3-Branches_of_appearance
Caption: and human endogenous ligands, for which information was collected from several sources (Additional file **1**)  Page 1 1: Branch of appearance of each of the 19,928 human genes. 2: Branch of appearance of the 1000 genes of bilaterians drawn randomly. Page 2: Branch of appearance of human genes for the mathematical model. Page 3: Branches of appearance of ligands and receptors. Page 4: List of receptor/ligand interactions. The file contains the interactions present in our database, as well as the interactions present in the list of Ramilowski et al., 2015. Page 5: List of ligands that have evolved rapidly. Page 6: List of characteristics of ligands and receptors used for MCA. The characteristics are the molecular weight before and after cleavage, the synthesis, the groups 1 to 9 according to the characteristics of the proteins (ex glycoproteins), the type of signal and the function of the interaction. (XLSX 578 kb)
Genes (548): FAS, TNFRSF11B, CD27, ITGA2, BMPR2, CHRM5, CDON, GLRB, TFRC, NMUR2, TNFRSF21, GPR55, LPAR2, ADRA1B, ITGAE, TNFRSF4, KIR2DS5, C5AR2, ITGAX, TNFRSF12A, ADRB2, NEO1, FZD5, GFRA4, GABRA6, P2RX2, TNFRSF1A, IL9R, LILRB3, IL10RA, HTR2A, BMPR1B, ITGB2, IGF2R, F2RL3, KIR2DL4, DRD3, INSR, HTR3D, NMUR1, RXFP2, IFNAR1, IL12RB2, ITGAV, AVPR2, SDC3, ERBB4, VCAN, NOTCH3, LTBR, PROKR2, CXCR3, KIR3DL1, EPHA10, P2RX5, PLXNA3, IFNGR2, PTGIR, CXCR4, ATRN, THRA, HTR1B, UNC5A, CCR1, MCHR2, KLRK1, LILRA4, CHRM2, VIPR1, PDGFRA, ROBO2, NOTCH4, MLNR, ROBO4, IL3RA, CCR2, P2RY12, OPRL1, RAMP1, BDKRB2, GHR, IL1R1, OPRK1, MTNR1A, TSHR, ADGRL1, MC3R, SSTR5, PTCH2, IL11RA, PTPRZ1, LDLR, KIR3DL2, CX3CR1, CCR9, SSTR3, GPR26, ROR2, F2RL1, UTS2R, GRIN3A, GRM2, FZD4, IL10RB, GFRA1, ERAP1, IL5RA, CHRM1, GPR161, ADGRL2, HCRTR2, NRXN2, CHRNA4, KIR2DS1, NTRK2, GRID2, MTNR1B, IL2RA, GPER1, HRH3, ADRA2B, NPR1, CCR8, CHRM3, HTR3E, IFNGR1, GLP2R, NPY2R, TIE1, F2R, LTB4R, OSMR, PTGER2, GIPR, EPHB1, LPAR1, ADRA1A, ACVR2A, LRP6, NPFFR1, FPR2, FZD9, IL36R, LILRA3, IL1R2, PTGFR, F2RL2, P2RX7, DDR2, MERTK, EDNRA, CD47, NOTCH2, PLXNA2, CCR10, LTB4R2, ROBO1, S1PR1, HTR1F, P2RX6, IL17RD, NPY5R, GRIN2B, IL15RA, ITGB7, NMBR, SCTR, LILRB5, TNFRSF10A, ITGA2B, CNTFR, KIR2DL1, KIT, IL18R1, SORL1, DCC, TNFRSF13B, PLAUR, SORT1, OPRD1, GALR2, GHRHR, NCAN, PTH2R, TNFRSF18, SDC1, VLDLR, ITGAL, PRLHR, CD151, TNFRSF14, IL20RB, PTGDR, OXER1, GALR3, ITGA7, SCARF1, IL20RA, ACVR1C, IL23R, RXFP1, PDGFRB, ATP6AP2, ITGAM, DDR1, AGTR2, HRH4, CRLF2, NPBWR1, CCKAR, IL17RB, RPSA, GABRA4, OGFR, EPHB3, OXGR1, OPRM1, PTK7, P2RY6, GRM6, FGFR3, HTR7, NPSR1, GABBR2, TNFRSF9, IL17RE, TGFBR2, HRH2, IL1RAP, MST1R, EPHA3, GRIN2A, FZD2, BMPR1A, NPFFR2, GLP1R, IL21R, P2RX4, LPAR5, GRIK4, NTSR2, GLRA3, PLXNB1, KIR3DS1, ACVR1B, GALR1, PROCR, KDR, GABBR1, LIFR, CTLA4, LRP1, IL31RA, TACR2, HTR1E, GHSR, CCR6, CCKBR, SCARB1, P2RY4, ITGB8, ITGA8, LILRA1, KIR2DS2, CCRL2, TNFRSF11A, ITGA1, HTR1A, GRM8, ERBB2, ITGA3, EGFR, IL4R, CHRNA1, LEPR, PRLR, AXL, CHRM4, IGF1R, KISS1R, GRM7, EPHA7, CCR5, HTR3B, PROKR1, LILRA5, IL13RA2, CSF2RA, ITGB3, CALCR, LRP11, EPHA8, IL12RB1, RYK, ADRB1, GRM1, CYSLTR1, MC2R, QRFPR, PLXNB2, SELE, ITGA5, FPR1, EPHA5, ITGA10, RET, IL7R, HTR3C, ACKR2, GPBAR1, GRIK5, EDA2R, MCHR1, CHRNA7, LILRA6, TACR3, EPHA1, ITGA6, SSTR1, HTR2C, SSTR4, TNFRSF1B, ADRA1D, RAMP2, CD36, HCRTR1, IL2RG, IFNLR1, CXCR6, SELP, KIR2DL3, BEX3, PLXNB3, CHRNA9, ACKR3, KLRD1, IL6R, PLXNA1, RXFP4, CRHR2, MET, ACVR1, LILRB1, NRP2, TNFRSF13C, CCR7, PTCH1, LINGO1, AMFR, NGFR, ADCYAP1R1, AMHR2, IL6ST, THRB, LRP8, GNRHR, HTR3A, ACKR5, LRP5, RTN4R, GRM5, XCR1, EPHB6, EPHA4, GRM3, TYRO3, TRAF2, BCAN, VIPR2, HTR4, F3, EPHB2, GPC1, SSTR2, FGFR1, GCGR, CCR4, HRH1, FZD3, TACR1, FZD1, TAAR1, FSHR, P2RX1, TNFRSF10B, TGFBR3, ITGA4, KLRC1, TNFRSF10D, PLXNA4, TNFRSF6B, CMKLR1, ADORA3, NPR2, PTPRF, FLT1, AGTR1, IL22RA1, CHRNA5, CXCR2, CSF2RB, GPR135, IL33R, FLT4, LHCGR, IL22RA2, NRXN1, LPAR6, P2RY1, MC4R, LPAR3, P2RY14, PTH1R, CD44, GRIN1, CYSLTR2, MPL, TEK, MUSK, HTR1D, BAMBI, CHRNA6, HMMR, FGFR2, GABRA5, CHRNA2, GLRA1, ADRB3, CSPG4, GFRA3, ACVR2B, NCSTN, NPBWR2, IFNAR2, IL17RC, EPHA2, CALCRL, PTGER1, KIR2DS4, DRD1, PTGDR2, TNFRSF25, ADIPOR1, P2RY13, EPHB4, PLXND1, EDAR, ITGA9, LPAR4, ITGB4, CRLF1, PLXNC1, P2RX3, CCR3, KIR2DS3, SDC4, ROBO3, AVPR1B, TNFRSF8, ACVRL1, PTGER4, NPR3, LILRB4, OXTR, HHIP, SUCNR1, LRRC4C, TNFRSF17, PTGER3, ADORA2B, TNFRSF10C, IL18RAP, FLT3, HTR6, HTR5A, IL13RA1, SMO, NTSR1, DRD2, NOTCH1, INSRR, CHRNA10, IL2RB, ERBB3, ITGB5, ITGAD, DRD5, ADGRL3, TRHR, TGFBR1, CHRNB2, AVPR1A, GRID1, NTRK3, C5AR1, ALK, ITGB6, ADORA1, GABRA2, PAQR3, BOC, EDNRB, GABRA1, GFRA2, NTRK1, MC1R, P2RY11, CRHR1, NRXN3, UNC5C, GRPR, SELL, ADIPOR2, EPOR, KLRC2, DRD4, MAS1, ADORA2A, GUCY2C, ADRA2A, NRP1, SDC2, FGFR4, APLNR, RXFP3, ITGB1, GLRA2, FZD10, NPY1R, LRP2, GPR119, CHRNA3, HTR2B, LILRB2, BDKRB1, C3AR1, EPHA6, MC5R, KREMEN2, KREMEN1, P2RY2, FZD8, PTPRS, FZD6, CSF1R, LILRA2, ITGA11, IL1RAPL1

Column: 12864_2018_4977_MOESM1_ESM.xlsx-Feuil3-Unnamed_3
Genes (494): WDTC1, IFNL2, IFNA14, FGF10, CCL28, PTDSS1, OGDH, IGF2, SCT, PTGES3, UBC, TNFSF10, HLA-A, NRG1, UCN3, SEMA3B, TNFSF13, LAMC2, DLL1, LAMB2, HGF, AREG, TNFSF13B, GUCA2B, FSHB, CCL8, CFH, AGT, NTNG2, PTH, PMCH, ADM2, CXCL8, CCL13, CCL16, NCAM2, GH1, LEFTY2, INHBC, RARRES2, LIPH, AVP, ICOSLG, IFNG, CCL21, SEMA5A, PSAP, IFNA4, TAC4, CSF2, CXCL5, PROK2, RGMA, XCL1, WNT4, SHANK1, CSF1, HCRT, PNMT, NPW, IL17B, IL7, NTF3, A2M, CDH1, PLG, PDGFD, DLK1, IL20, BMP5, INSL5, F9, CCL3L1, ADAM15, IFNA13, EDA, CCL11, SEMA4C, CCL24, CALCA, IL21, SEMA4G, ICAM3, NGF, INS, LIF, ADIPOQ, NID1, LAMA4, AGRP, LAMA5, IL23A, CX3CL1, PLAU, EGF, CGA, CXCL2, CXCL11, TPH1, GIP, FGF13, GPHB5, NTN3, CD86, LAMB1, IL15, F2, BMP3, WNT3, IL17A, BTC, THBS2, PGF, BMP2, CCL2, CCL26, B2M, CCL5, FGF7, PLOD1, GDF11, PTHLH, CCL3, GDF7, CRIPTO, EFNA4, LRPAP1, F10, CCN1, NPS, DDC, DLL3, SEMA6A, AMH, CTF1, CAMP, IL2, NTF4, MST1, LHB, PPY, NLGN3, SERPING1, SEMA4D, CCL20, TNC, GDF2, IL4, GPHA2, SEMA3E, HLA-G, COL1A1, IFNW1, IL25, FGF1, JAG2, CD34, TNF, F8, SLC7A7, TNFSF11, GDF6, GSTP1, CLEC11A, PRL, BMP4, TF, IL22, HSP90B1, SOST, CCL15, IHH, CD24, PDGFC, LEP, COL2A1, MMP9, CORT, GAST, ADAM2, EDN1, PTN, IFNL3, ANXA1, REN, PDYN, HAS2, FGF16, AANAT, IL10, BMP8B, CD80, ICAM5, SHH, OXT, OSM, GALP, GAL, WNT11, UCN2, CXCL10, SERPINE2, CD5, EFNB2, SERPINA1, NRTN, PODXL2, FGF18, FGF2, TNFSF8, FGF3, WNT1, APLN, EDN3, TSHB, BDNF, IL9, RLN2, CRH, BMP6, ADAM12, TPH2, CD70, UCN, NPPC, ARTN, OMG, COL4A1, PLAT, PSENEN, WNT7A, CHAT, INHBB, NTNG1, FBN1, APOH, CSHL1, DKK1, FASLG, UTS2, SST, GUCA2A, ADCYAP1, NLGN1, JAG1, TNFSF15, FGF9, ASIP, APOA1, PSPN, IL11, EFNA5, FN1, EFNA2, NPB, SERPINC1, LAMA1, COL5A3, TNFSF12, PNOC, ULBP2, IAPP, TSLP, NRG3, FGF17, NPY, EFNB1, NTN1, TNFSF18, RSPO1, NAMPT, F7, EFNB3, RELN, NXPH3, PROS1, EFNA3, TGFB1, ADAM9, FGA, CCN2, IFNA6, CCL1, INHA, IL12B, IL12A, VEGFB, MLN, VEGFC, HSPG2, IFNA16, IL18, LTA, FGF12, THPO, VCAM1, CXCL6, GPI, MDK, CXCL12, VEGFA, BMP10, COMT, MMP13, PCSK7, GZMB, IL5, PSEN1, SEMA3C, PRSS1, ADM, SDHA, VEGFD, FGF14, GNRH1, IL31, CCL25, NPPB, FGF4, CCL22, INSL3, NTN4, CCL19, TH, IFNA5, INHBA, NDP, FLT3LG, VTN, IL1A, NTS, NRG2, IFNA8, ICAM2, EREG, GDNF, GHRL, CXCL9, COL18A1, HLA-E, IL19, SLIT3, MADCAM1, RLN1, PDGFB, HLA-F, ACP6, DUSP18, SLIT2, FGF19, NMS, IFNA17, IFNA10, NPNT, THBS1, PYY, FGF6, LTF, BMP15, IFNA1, POMC, SEMA4A, IL24, TGFBI, CCK, PDGFA, ATP8A2, RTN4, CCL4, DBH, IL6, ADAM23, C3, FGF8, GAD1, IFNA2, GDF5, FLRT3, FGF11, TAC3, CCL17, IFNA21, GHRH, SEMA3F, HBEGF, GRP, TGFB2, TNFSF9, IL33, TGFB3, TMPRSS15, APOB, DKK2, NODAL, PRLH, IGF1, DLL4, PROC, IFNA7, NPPA, ANGPT1, TPO, IFNB1, RLN3, VIP, CNTF, WNT5A, GLUL, KITLG, ASMT, FLRT2, TRH, LAMA2, ULBP3, CHAD, LTB, CXCL1, QRFP, APOA2, LAMB3, LAMA3, NMU, GDF9, C5, IL13, CCL7, COL3A1, SLIT1, HDC, FGF22, EDN2, UTS2B, PPBP, GCG, AGRN, IL1B, ANGPT2, TNFSF14, EPO, SEMA6D, CCL27, HLA-B, IL3, CCL14, HLA-C, ADAM17, TGFA, PRND, DHH, IFNL1, CXCL16, NXPH1, CCL23, GAS6, NCAM1, FGF23, CYP11A1, SPP1, PROK1, FGF5, CXCL3, ICAM1, PSEN2, SEMA3A, CALCB, KNG1, CALR, WNT2, PF4, ANGPT4, PTGDS, SERPINE1, EFNA1, TFPI, BMP7, PSPH, TENM2, ANGPTL1, TNFSF4, TAC1, APOE, NPFF, WNT7B, CLCF1, WNT2B, PTEN, PTGS2, SEMA7A, SELPLG, NMB, L1CAM, PTGIS, ICAM4, NLGN2

Column: 12864_2018_4977_MOESM1_ESM.xlsx-Feuil4-List_of_observed_vs_predicted_interractions
Genes (637): CLCF1, FGF14, LAMA5, WNT3, PRND, FGF17, VCAN, C1QB, TGFB2, CAMP, CSH2, SHANK1, RPS19, COL4A4, SLIT1, LAMA1, CXCL8, TPH2, GDF6, COL11A1, COL14A1, IL7, GAST, CSF1, CRH, CCL20, IL4, CCL5, LAMC1, AFDN, TNFSF12, CD58, ADAM10, CD48, HLA-A, BMP6, CFH, NTNG2, ANGPTL3, NPS, DLL1, GABBR1, NXPH1, GNRH1, CXCL9, GPHB5, MMP12, SERPINE1, HP, ITGB3BP, GDF9, CCL17, TPH1, PENK, FGF22, CCL27, IL13, LYZ, PLAU, COL2A1, PGF, C5, BMP7, TIMP2, MFGE8, HLA-B, PPY, ICAM4, FGF1, ICAM2, VTN, IFNA14, EFNB3, TMPRSS15, INHBB, IBSP, COL18A1, VIM, TNFSF13B, SERPING1, KRTAP4-12, PDGFB, RBP3, NTF3, IGF2, PYY, CTHRC1, TGFA, DUSP18, AGRP, CD40LG, GDNF, SEMA7A, PODXL2, CXCL5, RSPO1, GUCA2B, PDGFD, IGFBP4, DEFB103B, COL4A6, CCL22, EREG, PTGS2, HEBP1, PMCH, COL7A1, PCSK7, NPPA, FST, EFNA2, TAC1, ANOS1, ULBP2, NPVF, PTEN, NODAL, THBS1, IL5, APOC3, POMC, MST1, COL6A1, OGDH, COL3A1, IL19, IFNL2, L1CAM, RAET1E, WNT2, NRG2, NLGN1, NPY, TG, CCL3L1, RGMB, IL17B, APOA1, PCSK9, SCGB1A1, PRL, ADM2, AANAT, FGF4, CGA, GDF2, ICAM3, TNF, TRH, PF4, UTS2B, ICAM1, IL1B, WNT1, ULBP3, ADAM15, FGG, PTDSS1, REN, BDNF, CD86, AZGP1, COL4A5, IFNA17, PKM, IFNA16, VWF, OLFM2, OSM, APLN, CCL16, DLL4, IFNA21, TSHB, TNFSF13, TAC3, DKK2, IL1RN, ANGPT1, PTHLH, CX3CL1, LRPAP1, TNFSF14, NLGN3, PLG, TAC4, NTF4, EFNA3, SEMA5A, RLN1, TFPI, IFNA10, EGF, APOH, IFNL1, CCL3, LAMC3, CCL28, SERPINA1, IFNA13, CXCL16, LTBP3, CD80, FGF16, GPI, SEMA4D, CALCA, VEGFA, FCN2, COL1A1, MUC7, PRSS1, GSTP1, TGFB3, ADCYAP1, ADAM9, FBLN1, SFRP1, SPP1, INHBA, COL1A2, FBLN2, IL10, CHAT, NAMPT, LPL, CXCL13, TNFSF9, LTB, TSLP, CCL4, LRP1B, PTGES3, EBI3, NID1, LAMA3, DCN, CCN2, NXPH2, LILRB1, IL25, IL38, C1QA, CCL1, CCL7, CHAD, CPAMD8, SDHA, VEGFC, INSL3, VEGFB, LIPH, SEMA4A, ASIP, NMU, BTLA, LTBP1, CCL24, SLC7A7, IFNG, SEMA4F, CCL26, DEFB1, CGN, VASP, IL34, GALP, CSHL1, BMP8B, IFNA8, LEP, ICOSLG, C6orf15, PSPH, ANGPTL2, GH1, ADM, LGALS9, LAMB2, IFNB1, CNTF, ADAM12, FGF21, CD5, KISS1, FGF6, UTS2, SEMA3E, CDH1, NTS, UCN3, PDGFA, PSENEN, NPB, PTH, GAL, AMH, PDGFC, LACRT, NRG1, SEMA6D, TNFSF4, DHH, GAS6, FGF11, DEFB103A, C4A, IL18, WNT7A, TGFB1, DKK1, CXCL2, RSPO3, CCL13, HLA-G, TCN2, CALR, INSL5, IFNW1, DBH, MMP9, NTN3, CUBN, FGF19, CXCL11, RLN2, WNT5A, FLT3LG, HDC, COL5A3, EPO, GUCA2A, TENM2, IL31, NLGN2, GABBR2, APOA2, NGF, LEFTY2, GZMB, HLA-E, LAMA4, A2M, NTN4, TNFSF8, MATN1, ASMT, GHRH, DLL3, C3, RLN3, IL3, RTN4, BMP4, JAG2, CCL8, NPFF, IL2, WNT4, COL6A2, GDF7, VIP, SERPINC1, IFNA6, ANGPT4, CCN1, AVP, ANGPT2, GAD1, DLK2, LAMC2, GRP, COLQ, GDF11, GDF5, CXCL3, EFNA1, NRG4, APOB, MFAP5, THBS2, SEMA3C, BCAN, NRTN, INHA, ARTN, CORT, VCAM1, SPON2, CCL15, CXCL6, EDA, GDF10, TGFBI, CCL14, SST, CELA3B, PNOC, CD44, GPHA2, XCL2, FN1, IL24, PROK1, IL12B, ADAM17, MLN, NTNG1, ADGRL3, GLG1, NCAM1, IL20, CCL25, IL11, PSEN1, NPNT, CSF3, DLK1, CCL21, IHH, EDIL3, OMG, MADCAM1, MBL2, PLAT, FGF10, EFNA4, GCG, UCN2, HBEGF, FGF5, DEFB4B, IL9, EFNB1, INHBC, DDC, GIP, CCL2, PDYN, F10, SPINK1, GNRH2, KITLG, INHBE, UCN, SLIT2, BMP15, SEMA3F, HGF, ADAM2, QRFP, LIPC, CCL11, PROS1, PTGDS, TNC, FGF23, APOE, COL8A1, CCL19, CXCL1, ICAM5, LAMB1, NCAM2, CCK, MFNG, PSEN2, FGA, APP, ANGPTL4, WNT3A, MFAP2, TH, MMP13, IFNA2, RARRES2, FSHB, CD34, PRLH, TNFSF15, IFNA7, AGRN, MYOC, FGF3, AGT, F2, LTA, LIF, PSAP, TF, ANGPTL1, LTF, SEMA3G, PSPN, SEMA3B, NPW, BMP5, FASLG, FGF9, IFNL3, EFNB2, KNG1, PTN, ATP8A2, F9, ALB, PTMA, IAPP, COL6A3, IL23A, LPA, CRIPTO, PON2, CCL3L3, IFNA5, WNT7B, NPPC, EDN2, MDK, JAG1, IL21, COL4A1, VEGFD, SHH, C4BPA, NDP, WNT16, BMP10, NXPH3, NMS, NTN1, GHRL, ADIPOQ, LHB, ADAM23, PODXL, OXT, PROC, SLIT3, IL17A, MSTN, LAMB3, FGB, INS, F13A1, FGF2, SEMA6A, FGF18, EFEMP1, FGF7, SEMA3D, CTF1, CXCL10, MMP7, COL5A1, IFNA1, COL5A2, FGF12, PTGIS, SERPINE2, ANXA1, SCT, DSCAM, NCAN, EDN1, LGALS3BP, FBN1, FGF8, F8, NPPB, ADAM28, GH2, BMP2, XCL1, TNFSF11, CD14, CNTN2, CYP11A1, IGF1, CSH1, PROK2, HLA-C, IL22, ACP6, THPO, CALCB, TNFSF10, IL16, LAMA2, SOST, CXCL12, NRG3, HSPG2, TPO, MMP1, DEFB4A, NMB, FGF20, EDN3, SEMA3A, AHSG, FGF13, IL6, SEMA4C, AREG, RGMA, BMP3, FGL1, COL4A3, HCRT, SEMA4G, HAS2, SAA1, CLEC11A, IL26, LCN2, IL1A, IL12A, BTC, IFNA4, TNFSF18, EPGN, PNMT, GREM1, SELPLG, IL33, CD24, B2M, MELTF, CD70, IL15, CSF2, PPBP, ORM1, CCL23, RELN, EFNA5

Column: 12864_2018_4977_MOESM1_ESM.xlsx-Feuil4-Unnamed_1
Genes (548): OPRK1, ITGB4, EPHA6, TNFRSF12A, ITGA9, DRD2, NPY4R, TEK, OXGR1, EDA2R, PROKR1, NPR2, LILRB2, CXCR4, GNRHR, THRA, KIR2DS5, ERAP1, TNFRSF21, ITGA8, GPER1, IL15RA, NPR3, CCR7, ITGAL, VIPR1, EPHA5, NTRK3, FLRT3, SDC2, CNR2, TGFBR2, CXCR3, PTK7, PROCR, TGFBR1, ITGA7, GPR55, PLXNA2, FGFR1, KISS1R, BAMBI, CHRNA10, ERBB2, CRHR1, PTGER1, IFNLR1, PROKR2, AVPR1B, FLT4, IL20RA, HCAR1, CD28, CCKBR, GRM2, TGFBR3, TNFRSF13B, GRPR, PTPRB, HTR3C, ITGAD, RXFP1, NOTCH1, ERBB4, NEO1, NRP1, FAS, CHRNA2, BMPR1A, LTB4R2, IL2RG, NOTCH3, INSR, HLA-F, TSHR, CYSLTR2, PTGDR2, ITGA6, TNFRSF1A, HRH3, TACR1, EPHA8, GIPR, SSTR2, NRXN2, TFRC, RAMP1, NMUR1, CCR10, P2RY14, ACVR1B, RET, TAAR1, CALCRL, GLP2R, TNFRSF11A, CDON, ADRA1A, EDNRB, AXL, IL18R1, ADRA2C, PLXNB1, OPRD1, OXTR, RTN4R, HCRTR1, BOC, NGFR, PTGFR, NPY1R, LEPR, SSTR4, AMFR, NPFFR1, ADRA1B, IL7R, CCR8, IL13RA1, LILRA3, IL22RA2, ACKR5, C3AR1, ITGB2, CXCR6, KLRK1, LPAR4, PTH2R, NPR1, P2RY1, GABRA2, LIFR, KIR2DS3, GLRA3, CHRM4, CHRM2, UNC5A, ADGRL2, NPBWR2, SMO, HHIP, FPR1, IL1RAP, DDR2, P2RY13, FZD4, IGF2R, KIR2DL5B, CNTFR, HTR6, FZD2, BMPR1B, HRH1, SORT1, CCR9, MC4R, IL10RB, TNFRSF10B, ADCYAP1R1, ROR1, PLXND1, IL21R, ATP6AP2, ROBO2, NPBWR1, LILRB4, LDLR, QRFPR, LTBR, GALR2, EGFR, LILRB5, LRP6, CSF1R, F2R, IL1R1, FGFR2, GRM8, P2RY11, CXCR1, HCRTR2, RPSA, SELP, MC5R, RXFP4, F2RL1, BDKRB1, ADRB3, MET, PLXNC1, APLNR, DRD4, SELL, IL17RB, EPHB1, GFRA2, IFNGR1, ITGB8, OSMR, GALR1, GABRA6, MUSK, KIR2DL1, PTGIR, CCRL2, P2RY6, GHSR, TNFRSF8, GUCY2C, IL22RA1, HTR7, ITGB5, P2RY2, RYK, MC1R, NTSR2, LILRB1, PRLHR, ROBO1, FZD9, NOTCH4, KREMEN1, PAQR3, PLAUR, ALK, TNFRSF10D, OXER1, KLRC1, ADRA2B, GPC1, MLNR, ADRB2, KDR, ITGA1, NTRK1, HTR3B, CHRM1, LILRB3, PLXNA3, DDR1, PTH1R, TNFRSF11B, ERBB3, BDKRB2, CCR2, SUCNR1, SDC1, CTLA4, ACVR1C, ITGAE, CD47, FLRT2, ITGB6, ATRN, IFNAR2, PRLR, EDAR, EDNRA, NMUR2, TRHR, AVPR2, MAS1, SCARF1, IL12RB1, LILRA2, CD44, CCR6, IL1RAPL1, PTPRS, IL17RC, FLT1, FZD10, SDC4, GABRA5, FPR3, CHRM3, ADORA3, EPHA2, ADRB1, ACKR1, XCR1, NRXN3, HTR2A, EPHB6, EPHA1, KIR3DL2, ADIPOR1, ADORA2A, FZD8, BEX3, FLT3, FGFR4, FGFR3, SELE, EPHB2, CCR1, GRM7, ITGAX, HCAR2, KIR2DL2, IFNAR1, F2RL3, FZD1, EPHA3, CSF3R, LRP8, CALCR, ACKR3, IL20RB, VLDLR, HTR3D, ACVR1, IL3RA, IL17RE, MCHR2, ACVR2A, RAMP2, KIR3DS1, C5AR2, HMMR, S1PR1, HTR4, NPFFR2, IFNGR2, GABRA1, GCGR, PTGDR, HRH4, LINGO1, CD27, SSTR1, ITGA2, ITGA11, LTB4R, GRM4, ITGA5, F2RL2, LRP5, EPHA4, ADORA1, IL1R2, CHRNB2, PTCH2, TNFRSF6B, IL6ST, GLRA2, C5AR1, GFRA1, VIPR2, HTR1B, GLP1R, GRM5, IGF1R, NPSR1, NRP2, ITGAM, TIE1, IL10RA, DRD3, CD36, ADORA2B, IL4R, HRH2, ITGA2B, HTR2C, TNFRSF13C, NTSR1, NPY2R, NCSTN, MTNR1B, LHCGR, ADRA1D, CRHR2, HTR1A, MC3R, GPR135, ITGAV, GFRA3, TNFRSF4, CCKAR, KIR2DL3, GLRB, TRAF2, GAD1, PTPRF, ADIPOR2, RXFP2, LRRC4C, AGTR1, AMHR2, NPY5R, CYSLTR1, SDC3, IL11RA, HTR1E, EPOR, IL31RA, OPRM1, RXFP3, GPRC6A, UNC5C, IL23R, CD151, IL2RB, AVPR1A, TNFRSF10A, TNFRSF17, CASR, TNFRSF18, FSHR, EPHB3, FZD3, KIR2DL4, GABRA4, LILRA5, TACR3, DRD5, CD40, SSTR5, INSRR, ADGRL1, CCR4, ROBO3, ACVRL1, IL9R, CHRNA1, ITGB7, P2RX7, SCARB1, IL13RA2, NOTCH2, MTNR1A, KIR3DL1, TACR2, ACVR2B, DCC, IL17RD, P2RY12, KIT, TNFRSF10C, FZD6, CMKLR1, LRP11, ADRA2A, FZD5, GHR, LPAR2, HTR5A, CSF2RA, KIR2DS4, CNR1, OPRL1, SORL1, CRLF2, GPR119, HTR1D, PTGER2, MCHR1, LRP2, NMBR, NRXN1, KLRD1, MST1R, GRM6, GLRA1, MC2R, ITGB1, HTR2B, CCR3, HCAR3, AGTR2, HTR3E, GHRHR, GFRA4, CHRNA6, ROR2, CHRNA9, CXCR2, PTGER4, GPBAR1, IL36R, LILRA4, CX3CR1, GRM3, CSF2RB, LILRA6, ITGA3, CHRNA4, ROBO4, PTCH1, EPHA7, CHRNA5, PLXNA1, CSPG4, DRD1, P2RY4, ITGB3, MPL, PLXNB2, CHRNA7, CHRNA3, IL5RA, KIR2DS2, PDGFRB, MERTK, KIR3DL3, NTRK2, TNFRSF25, SSTR3, GPR161, IL18RAP, ACKR2, IL6R, PLXNA4, ITGA10, TYRO3, OGFR, CD2, CCR5, HTR1F, IL12RB2, SCTR, UTS2R, EPHA10, IL2RA, FPR2, IL33R, KLRC2, TNFRSF9, GRM1, ITGA4, LILRA1, GPR26, KREMEN2, PTPRZ1, TNFRSF1B, CRLF1, LRP1, PTGER3, TNFRSF14, PLXNB3, THRB, PDGFRA, GALR3, EPHB4, BMPR2, KIR2DS1, CHRM5

Column: 12864_2018_4977_MOESM1_ESM.xlsx-Feuil5-List_of_removed_ligands_that_evolved_quickly_mentioned_in_supplemental_data
Genes (75): COL2A1, HSPG2, GRM5, FGF22, BDNF, CD5, GRP, PRL, NMS, APOE, TNF, NTF4, VCAM1, AREG, ADAM23, FN1, L1CAM, FASLG, CD80, ANGPT2, PNOC, CSF1, DHH, FGF7, HGF, DLL3, PROK2, APOH, SHANK1, PSAP, DKK2, LAMA1, LAMA5, AMH, KNG1, PROC, GDF6, PF4, AGRN, DLL4, F10, LEP, NMB, FGF3, ICOSLG, ADAM2, CFH, F8, QRFP, CD48, CSF3, INHBA, CRIPTO, WNT5A, ICAM4, DLL1, FGF23, LTA, PSPH, TGFA, TRH, CALR, NRG3, INHBB, CHAD, LAMA3, TNFSF14, NGF, INS, FGF2, LAMB1, FLT3LG, CYP11A1, ANGPT1, TNFSF9

Column: 12864_2018_4977_MOESM1_ESM.xlsx-Feuil6-List_for_the_MCA
Genes (535): NEO1, KIR2DL4, VIPR1, CCR4, CHRNA6, EPHA7, HTR6, LILRB1, RYK, CX3CR1, OPRK1, GRIN3A, INSR, FLT1, EPHB6, ADGRL1, CSF2RB, RAMP1, CHRNA3, CDON, HCRTR1, CHRNA10, FLT4, HTR4, UTS2R, PLXNB3, HTR3E, TGFBR1, CHRNA5, MST1R, GALR2, ITGA2B, XCR1, F2R, LILRB2, PTPRS, FGFR3, NCAN, ITGB3, MTNR1A, LDLR, KREMEN1, NMUR2, CCRL2, GUCY2C, CSPG4, IL17RB, RXFP1, LIFR, GRM1, TNFRSF13C, MPL, CSF2RA, CHRM2, EPHA5, GABRA1, P2RX1, MLNR, P2RY14, AVPR2, F2RL1, IL7R, LILRA6, EPHA2, DDR2, CCR1, GRM4, P2RX6, LRRC4C, NOTCH4, TNFRSF11A, PLAUR, QRFPR, P2RY1, PLXNC1, GRIN2B, KIR2DL1, ACVR1C, IL12RB2, KLRK1, PROCR, TGFBR3, HTR7, HTR1B, LTB4R2, OXTR, MERTK, PLXNA3, EPHA4, IFNLR1, IFNGR1, FZD2, ADRB2, CYSLTR1, VIPR2, KREMEN2, LEPR, GLRB, CHRM3, ITGA1, NTSR2, GRID2, IL2RB, IL17RE, KIT, CCR7, UNC5A, KLRC2, ADGRL2, EPHA3, IL18RAP, BMPR1A, ADRA2A, LINGO1, LILRB5, FZD8, SELL, PLXNA4, IFNAR1, F2RL3, HRH2, NTRK1, PLXNB2, CXCR3, NPY2R, FPR2, AXL, IL13RA1, SDC3, P2RX7, KDR, ADRA1A, TGFBR2, ITGB8, IL22RA2, BMPR2, ITGA3, IL21R, MC4R, CCR5, NMBR, PROKR1, ADGRL3, IL22RA1, LRP5, LILRB4, LILRA2, GPR119, AGTR2, AGTR1, ADRB1, NPFFR2, NOTCH2, CHRNB2, TNFRSF10C, PLXNA1, EPOR, GLP1R, DRD3, OXGR1, ITGA8, P2RX5, ACKR2, ITGAD, TACR1, CD47, ACVRL1, PRLR, P2RX2, ITGB6, SUCNR1, ITGA11, TSHR, TNFRSF10A, GABRA3, TNFRSF6B, ROBO4, SDC2, ACVR2A, TNFRSF25, ERBB3, UNC5C, RXFP3, FSHR, SSTR2, TNFRSF12A, PRLHR, TFRC, TNFRSF21, LPAR2, LPAR6, DRD5, BMPR1B, NPSR1, ITGAE, CRHR2, ITGAM, GFRA2, SMO, EDNRB, APLNR, JMJD6, EPHB1, FZD1, GLRA2, ITGB7, TNFRSF10B, IL1R1, MC1R, NPY5R, P2RY4, C5AR2, ITGA9, GLP2R, ITGB1, CHRNA1, ACVR1, HMMR, GFRA4, CNTFR, CHRM4, PTGER4, GFRA3, IL13RA2, VLDLR, FPR1, TACR2, IL17RD, GPR161, MC2R, MET, GRM2, IL1RAPL1, ERBB2, ITGA5, IL3RA, OGFR, LTB4R, PDGFRA, F2RL2, GCGR, OPRD1, GRM7, DDR1, LRP6, KIR3DL2, NCSTN, IL10RA, SELP, HTR1F, BEX3, IL17RC, IL5RA, CCR10, GRM8, INSRR, HTR2B, CHRNA4, GABRA2, GHRHR, CSF1R, EDAR, CCKAR, P2RY2, TNFRSF11B, MC3R, PTH1R, CCR6, NTRK2, IGF1R, FZD3, SSTR1, LHCGR, ACKR5, LILRA4, GRID1, HRH1, FGFR4, IL20RA, LPAR5, NPR2, CD151, MCHR2, TNFRSF17, NPBWR1, OPRL1, ADORA2B, ADRA2B, KIR2DS1, FLT3, IL6R, MTNR1B, SCARB1, PTCH2, CYSLTR2, ACVR1B, GABBR1, ERBB4, GRM5, NPR1, ITGAV, ROBO3, F3, BDKRB1, IFNGR2, RXFP2, HTR1D, GPR55, TNFRSF8, GPER1, LTBR, TEK, SORL1, IL23R, OPRM1, ADCYAP1R1, BOC, RPSA, EPHA10, GPR135, GRPR, MC5R, TAAR1, NPBWR2, ADIPOR1, RTN4R, IL20RB, ERAP1, P2RY12, OSMR, PTPRF, GRIK5, KIR3DL1, C3AR1, HTR3B, CD36, PTGDR2, ADIPOR2, SORT1, KLRD1, BCAN, IL18R1, KIR2DL3, IL11RA, NRP1, AVPR1B, AMFR, VCAN, NRXN3, IL15RA, CHRNA2, CD44, GIPR, LILRA5, IL10RB, S1PR1, ITGA7, FZD10, GABBR2, ACVR2B, CHRNA7, LRP8, TIE1, FZD6, IL1R2, PTGFR, NGFR, PTCH1, TYRO3, NTRK3, DRD4, P2RX3, TNFRSF1B, IL2RG, IL2RA, PTGER3, HTR2C, ADORA3, ITGB5, AMHR2, RXFP4, EGFR, EPHA6, NOTCH1, SDC1, PTPRZ1, EDA2R, ATP6AP2, ITGA10, FAS, PTK7, BDKRB2, CCR8, ACKR3, ADRA1D, GALR1, DCC, NRP2, EPHB3, GRM6, ADORA1, MUSK, EPHA8, HRH3, ITGA2, LILRA1, CRLF1, BAMBI, TNFRSF9, SDC4, GLRA3, LILRA3, CCR2, FZD9, ITGA4, TACR3, MAS1, CCR9, GRIN1, ITGB4, PTGER2, GPR26, ALK, CXCR4, HTR5A, CCR3, ROR2, CHRM5, SSTR5, NPR3, FZD4, GRM3, KISS1R, TNFRSF18, IL9R, NRXN1, GHR, CXCR6, NTSR1, CTLA4, HTR1E, ITGAL, GRIN2A, FGFR1, DRD1, TNFRSF14, NPFFR1, C5AR1, KIR2DS4, PLXNA2, P2RY6, FGFR2, GALR3, CD27, PLXND1, SSTR4, ROBO1, PTGDR, LRP11, GRIK4, ITGAX, PTGIR, RAMP3, EDNRA, TRHR, AVPR1A, HTR3C, CALCR, IL36R, TNFRSF1A, IL6ST, CRHR1, SELE, KLRC1, NPY4R, CMKLR1, HHIP, P2RX4, PROKR2, OXER1, HRH4, SCTR, IFNAR2, FZD5, P2RY13, PTH2R, MCHR1, LILRB3, PTGER1, P2RY11, DRD2, LRP2, EPHB4, ROBO2, CALCRL, EPHB2, GFRA1, ADRA1B, ITGB2, CHRM1, PDGFRB, GABRA6, ITGA6, GLRA1, PLXNB1, HTR3D, TNFRSF4, RET, GABRA4, IGF2R, GHSR, CHRNA9, HCRTR2, CCKBR, RAMP2, HTR1A, HTR2A, GABRA5, IL4R, EPHA1, NOTCH3, IL33R, SSTR3, TNFRSF10D, NRXN2, NPY1R, GNRHR, LPAR4, KIR3DL3, NMUR1, ADRB3, IL1RAP, TNFRSF13B, IL12RB1, ADORA2A

Column: 12864_2018_4977_MOESM1_ESM.xlsx-Feuil6-Unnamed_1
Genes (270): LIPH, PSPN, IGF2, ATP5F1A, CXCL2, IHH, WNT7A, IL33, INS, HSPG2, SLIT3, SEMA5A, CXCL11, FLT3LG, HLA-C, GHRL, HCRT, GCG, EFNA1, EFNA4, NTN1, PNOC, CCL19, NRG2, EFNB1, GAD1, PTGIS, EDN3, HLA-A, AGT, MLN, VEGFC, AVP, IFNL3, DKK1, ADM, OMG, PDYN, PMCH, SLIT2, LHB, TNFSF10, INHBA, TPH1, NGF, RLN3, TGFB3, SEMA4D, ATP8A2, NTN3, IL17A, IL20, RARRES2, GHRH, NRG3, PDGFC, CLCF1, FGF2, TNFSF14, ADAM23, IL19, WNT4, NID1, EDA, TPH2, IL3, PROC, CXCL16, PTGDS, NPY, PYY, L1CAM, DUSP18, AMH, NODAL, FGF1, ANGPT1, PRL, NTNG1, EFNB2, CALCB, NRTN, ANXA1, TNFSF8, PSEN1, TULP1, AGRP, SELPLG, NRG1, OSM, CCK, CXCL12, COL1A1, HAS2, IFNG, PTEN, DLL4, NLGN3, HLA-B, CFH, CCL20, SHANK1, ADCYAP1, RELN, COL18A1, POMC, RGMA, TNFSF13B, GNRH1, PTDSS1, IL4, OGDH, PRLH, F7, PTN, FN1, OXT, IL5, SEMA6D, ULBP2, NLGN2, GAS6, GPHB5, ICAM1, B2M, TNFSF15, CCL16, NTN4, VCAM1, REN, TNFSF18, NMU, ARTN, CCN2, BDNF, GDNF, IL18, IL9, NPPA, LEP, VIP, PTH, WNT1, EFNA5, IL22, IL17B, DBH, PROK2, SEMA7A, IL15, NTS, HDC, APOE, UTS2, ADAM9, THBS2, CCL25, CXCL1, TH, CHAT, EPO, KNG1, MST1, TGFB1, APOB, FGA, EGF, TGFB2, PROK1, PDGFD, VEGFA, PTGS2, SEMA3F, NTF3, FLRT2, MDK, DHH, IFNA1, GDF9, TAC1, THBS1, GH1, CCL3, ASIP, GPI, IL7, NPPC, IGF1, PSPH, NMB, INSL3, HGF, CCN1, TNC, IL10, NPFF, CNTF, ASMT, IL6, NMS, IL11, GAL, PTHLH, SEMA3E, TNF, GDF5, FASLG, WNT7B, PLG, GUCA2A, NPS, SCT, SST, KITLG, ADIPOQ, ADAM12, EDN1, JAG1, COL2A1, C3, CCL4, FSHB, AGRN, CXCL6, IL21, APLN, GRP, BMP15, IL12A, WNT5A, NCAM1, IL1B, PLAU, IL2, SEMA6A, C5, ADAM15, SLIT1, GIP, BMP6, HLA-E, F2, INHBC, LAMA1, CCL5, CAMP, TNFSF12, RTN4, HLA-G, CCL27, CRH, IL13, TNFSF11, COL5A3, BMP2, TNFSF9, NPB, TFPI, TNFSF13, SHH, CDH1, CD70, QRFP, THPO, CSF2, LTF, CD80, TNFSF4, TF, CX3CL1
